Paper: PMC8891625
Gene lists read by software from the paper's tables and supplementary files (Rummagene). Names were converted to human gene symbols, whatever the organism studied; row order is not kept.

Column: bmb-55-2-72.nxml--Cancer_type
Caption: lines with known OR ligands and detecting changes in intracellular Ca2+ or signaling mechanisms (**Table 1**)  Expression of odorant receptors in various human tumor typesProstate cancerOR51E2 (PSGR)OR1D2Breast cancerOR6M1OR2W3OR2T8OR2T6OR51E2OR4F17OR8B8 OR8H1MelanomaOR2C3OR1A1Colon cancerOR7C1Bladder cancerNeuroendocrine carcinomasLiver cancerOR1A2OR8B3Lung cancerOR51E1OR4D11POR6C75 OR5A1Brain cancer (Glioma)OR7D2OR51F2OR4Q3OR7E156POR10Q1 OR4K1KidneyBloodOR2AT4OR51B5
Genes (22): OR4F17, OR6M1, OR8B8, OR2W3, OR1D2, OR51E1, OR8B3, OR4D11, OR51E2, OR10Q1, OR1A1, OR2T8, OR2T6, OR1A2, OR51F2, OR2C3, OR7D2, OR4Q3, OR2AT4, OR51B5, OR7C1, OR6C75
